Source: Rummagene, which extracts columns of genes from supplementary tables. Genes are given as human symbols even where the study used another organism, and not in the table's order.

Genes (10): PTBP1, COX4I1, STC2, ACKR3, GPX4, FBXW7, FOXJ1, DDIT3, CLOCK, IKBKB
Column: v1.xml-Table_1-Target_gene_pathway

Paper: PMC13732583
